Paper: PMC9977674
Gene lists read by software from the paper's tables and supplementary files (Rummagene). Names were converted to human gene symbols, whatever the organism studied; row order is not kept.

Column: CPR-56-e13376-s010.csv--Unnamed_1
Caption: nutlin‐3 treated T98G and LN229by intersecting DEGs from T98G and LN229 (Figure 8G,H, Table **S1**)  Table S1  Click here for additional data file
Genes (71): SULF2 KLRC2 CST1 PADI3 EGLN3 VWA5A AKR1B10 S100A8 PDGFRA APOE MAOA CLCA2 IGFBP2 SLC2A3 HPCAL4 SCG2 TNFSF10 CP ZAP70 CCL2 SPARCL1 TXNIP CHI3L1 FMO3 RGS4 CADM3 TSPAN15 STAC2 CPE TSPAN19 PLAC8 KLRC4 APOC1 AGT ANGPT1 TNFRSF11B CD74 WNT6 COL3A1 RASL11A TMEM278 GGT5 ERRFI1 HLA-DRA SAT1 IL1R2 TMEM100 SPATS1 CEMIP ABCG1 EFEMP1 A2M S100A9 PCDH18 MYBPC1 SEMA6B TEX19 IGFBP5 IL1R1 CA9 MGP NNMT ALDH3A1 CA4 DEPP1 IFITM1 PLA2G2A RERG PTCHD4 PLA2G5 MMP13

Column: CPR-56-e13376-s010.csv--Unnamed_2
Caption: nutlin‐3 treated T98G and LN229by intersecting DEGs from T98G and LN229 (Figure 8G,H, Table **S1**)  Table S1  Click here for additional data file
Genes (210): CD70 ITIH5 NTN4 PAWR PAPPA FCMR ABHD4 C1R BIRC3 ALOX5AP TRIM3 STIM1 TP53 SREBF2 PSAT1 ALDH1L2 ASNS TGFB2 DDB2 PYCR1 ABLIM3 H2BC21 DLX2 AJUBA SLC48A1 SCG5 CYP1A1 EPHX1 SUN3 GCNT3 DAGLB SH3RF3 ANGPT4 SGCG PHGDH MGLL IARS1 CST7 TSPAN11 PCDH1 TLCD1 NCR3LG1 BEX2 SLC1A5 ATP1A2 CHAC1 TNFSF9 GDPD1 PCK2 SLC38A1 PAPPA2 IL20RB SCD BMF KCNJ2 COL15A1 NGF OPLAH AQP11 PIERCE2 RAPGEF1 NUPR1 VAT1 PIR NFE2L1 SQLE STC2 PTPRR SPRR2D GPX4 ADM2 FICD FUT1 IDH1 PDK4 H2AC25 KCNG1 FDXR SPRR2E RAB39B AHNAK2 CES1 FLRT2 HES6 PLK2 COXFA4L2 NIBAN1 TIMM10B DKK1 TBC1D2 CLGN TSPAN1 CD22 SV2A SQSTM1 CPAMD8 COQ8A IGDCC4 IMPA2 UNC5B RTP3 SLC6A9 RTN4R GATA3 ARMC9 KRT80 H2BC5 STK32A CCDC69 CCN1 STRA6 JMY MSMO1 SLC7A11 MMP15 RENBP MAP1A VMAC PTCHD4 TSSK6 IDI1 THEM6 MIA2 PIK3R3 KRT81 COQ10A MAP2 KLHDC7B LURAP1L RNF185 WDR5B GDF5 SLC3A2 ZNF219 RPS6KA2 MYH14 CCPG1 KRT86 NATD1 SH3BP4 DYSF GDF15 EDA2R PBXIP1 INHBE AARS1 GREB1 KLF15 ZMAT3 FTL BEX4 FADS1 ITPKA DMGDH CYP4F3 BCAT1 SLC1A4 RRM2B KLHL4 PLEKHF1 ATP6V0E2 AKNAD1 SMPDL3B TXNRD1 BTG2 DHCR7 DTWD2 SLC12A8 FASN H2BC26 ECI1 KITLG C3 ZBED3 TRIB3 SLC46A3 SH3BGR SLC35F6 ASS1 LCN2 TCEA1 CTH BAX H4C4 DLC1 CYP4F11 DAPK1 TLN2 CAPS CRYAB F2RL3 AKNA CBS TPRA1 PARD3B CMKLR2 KRT7 FPR1 SYNGR2 PCYT2 RPS27L SHISA4 CASZ1 DHCR24 FBXO22 MICALL1 AGFG2 SH3RF2 PHLDA3 FADS2

Column: CPR-56-e13376-s010.csv--Unnamed_3
Caption: nutlin‐3 treated T98G and LN229by intersecting DEGs from T98G and LN229 (Figure 8G,H, Table **S1**)  Table S1  Click here for additional data file
Genes (618): C3AR1 RFC3 NEIL3 C2orf72 DDN SFRP1 ENDOU CDHR4 LDHC TEKT1 RNF144A SAMD14 TSPAN15 RAD51AP1 CIP2A PECAM1 ACRBP ZFP36 CLSPN MYBPH AOC2 PDGFRA SNAI2 SAT1 RAB20 GBP2 ORC1 ZNF367 GDNF MCM4 KIF15 ANGPTL4 SCARA3 ADAMTSL4 ENO2 SPRY1 SPRY2 APOL4 CD1D CCL2 TFPI2 STIL SLC6A13 VSIG2 VGF GINS4 RIPOR3 SELPLG GCH1 GBP4 ATP2B3 CEACAM1 ITGA6 CENPI DCSTAMP PI3 RGS2 HAPLN3 E2F1 CXCL10 NLGN3 CCR1 DIAPH3 GALNT18 ASGR1 COL5A3 RAMP1 ATAD2 NINJ2 AQP9 RXFP4 GEM EME1 CD38 ACP3 TULP2 ADAM12 SLC2A5 DDIT4L IL7R NRN1 BDKRB2 PITPNC1 SLC25A47 OLFML2B KNL1 KIFC1 PRLH TNK1 XRCC2 IFNA1 PTGS2 CIITA MUC20 PAN2 CNIH2 EGR1 CALHM6 PLEKHG6 REM2 IGSF9 LRRC71 BNIP3 PPFIA4 AVIL SERPINF2 FANCI FAM162A PANX1 SEMA6C NIPAL1 CDC25A SBK3 CDC45 DOT1L MAFB A3GALT2 LAMA5 CDC25C ARMC12 DOCK4 CSF3 MMP9 DNER C13orf46 TYMS ZNF385D POSTN MDGA1 PPAN LRFN5 MMP14 CD27 TENT5A SERPINA1 IDO1 PTCH2 RRM2 FLRT3 TNS1 DHDH HLA-DOA GINS2 MKI67 TCF19 ERCC6L FNDC11 EGR2 IFNE IL11 C11orf91 SRMS NTSR1 FOS CBR3 HLA-DOB BICDL2 UHRF1 MOGAT3 DUOXA1 RNF122 GCGR C10orf90 BEND5 SEMA4B RNF112 BATF3 SPRY4 EFCAB12 IL33 IGF2BP3 OR52N4 SEC14L3 RHBDF2 ST8SIA5 FDCSP ADAMTS12 CTSV SLC8A2 RASGRP4 TPX2 EXO1 AANAT CENPU VAV3 NT5E SYCE2 DHRS9 PLCXD3 DCST2 SKA3 SYTL5 TREML1 LY6G6C GOLGA6A CCL3 UCN2 SEMA4A CD44 COX6B2 BLM GJC2 FBXO5 MYBL2 LSMEM2 C19orf18 ANTXR2 TCAF2 BCL2A1 C21orf58 CDT1 CTRC PPP1R3B IL4I1 TRIM9 ARHGAP22 CYTH4 LEMD1 KIF23 TEX29 TYMP PLSCR2 CCL7 P2RY11 NTN3 ICAM5 ADAMTS9 MAJIN SLC26A4 ACOX2 TTK PHLDA1 TLX2 NDP SRPX FCER1G TNFSF13B BUB1 GBP7 IL1B CCER2 GJA1 SAMSN1 NDC80 HAS2 CIMAP1B TGM2 SEC14L2 GTSE1 CD40 JUN ANLN FANCD2 GNG2 S100A8 CCNP NCAPG HS3ST3A1 ARHGAP11A ASIC3 TMEM190 NCAPH TRIM74 KCNH3 SACK1E CXCL11 RHCG PADI3 LMNB1 ZC3HAV1L FBXO39 LTA CREG2 CDCA2 CD7 BUB1B P2RY1 CENPA ASPH ZDHHC11 NUP210 TROAP ESPL1 UBE2C FCRL6 NCAPG2 ADPRHL1 SLC2A3 VAMP1 WNT7B PTK6 PBK BMP2 KIF14 PILRA FAM167B NUSAP1 PKIA GREM2 GPAT3 SIRPB1 LRRN2 EFCAB13 CP FIBCD1 NIBAN3 NDNF ALDOC BCL2L2-PABPN1 ANPEP ADAM8 CENPF MPIG6B CFAP45 FSTL1 CEACAM19 MYH15 ITGB7 DLGAP5 SSTR1 FNDC7 F3 S100A16 COL27A1 SLC5A3 PYGM CRACR2B SPINK4 CSRNP1 LOXL2 MTFP1 E2F8 FES POFUT4 GRB14 REELD1 ITGA2 CASP14 NDRG1 TNF PDK1 GNRH2 SGO2 SLC39A5 CFH STX1A SLC7A4 CFAP96 CST6 ZDHHC19 PLK4 HSD11B1 GYS1 GLUL WFDC3 PFKFB4 FAM111B SPC24 TIGD3 THBS2 SPEF1 C1QL1 ADAMTS3 DEPP1 PLVAP TLR2 GRB7 BHLHE40 IL36G GPR146 ESM1 DUSP6 SNED1 AK4 ICAM1 IL24 LBP AURKB SLCO4A1 PDZRN3 HJURP IL1RN AURKA ID2 CDK1 ASIC4 CDC6 IFNA8 CXCL1 IL23A SMTN CDH11 PLPP3 LRRC17 SNAP25 TRIB2 FNDC4 FGF7 TUBB3 OR52N2 HILPDA CKAP2L JAM2 ESCO2 TMEM45A CSF2 ATP2A1 GADD45B TBX3 LAMB1 KDM7A ADAM19 KIF2C MARCKSL1 CCNB2 LY6K NUDT17 APCDD1L CTRB1 CCL8 CKM SERPING1 SPAG5 SGO1 CTRB2 PIMREG MND1 DTL NID2 HMCN1 VWA1 GGH MRGPRX3 KIF4A SKA1 KIF11 IL1R2 KIAA1755 PDK2 ANXA2R NPIPB6 CDCA5 CAVIN4 MEFV PLA2G10 PAEP RNF39 MMP1 AMPD3 PRDM1 PGK1 SH2D4A IER3 MAD2L1 GPD1 SPMIP6 S100A13 HMGA2 KIF20B STC1 PMP22 CD53 ACAP1 ASF1B QRFP ACOD1 DPYSL4 NR4A3 C20orf141 DNAH1 LTBP1 BMP5 SCG2 RSPH6A GFPT2 POLQ PLOD2 IL3RA NUF2 C6orf141 BGLAP EDNRA COL7A1 KIAA1549L RAD54L GNG3 CD300E CTSC SLC1A1 ZWINT GABRR2 NMU NES P4HA1 ADORA2A SEMA7A ERO1A CXCL8 SYNDIG1 ZSWIM5 S1PR3 CIT PYGL AOC3 POLN GPRC5A GPR84 LRRC66 SLC6A16 BMP6 FAM180A GBP5 ASPM RGS17 S100A14 SYT7 TMEM158 GINS1 CA9 TNFAIP6 RNF223 CCL3L1 PKMYT1 KRT17 GLIPR1 TM4SF1 PTGER2 C11orf96 S100A9 SLAMF9 SPACA4 NRGN C1QTNF2 SLAMF8 CISH PLAUR CENPE ALDOA BRIP1 MMP10 CCDC163 TICRR CNTN1 TNFAIP8 LRRC15 MNMIP1 ADM SACK1D KCNC3 MRAP2 CILP2 KRT79 GNG11 GPR132 HSPA6 PCLAF FAM20C GAL3ST1 SH2D2A PAQR6 EGLN3 MYORG LIF PRR11 MCM10 HIGD1B CDCA8 FAM78B SOCS3 MUC13 MLN SPC25 NLRP3 ASCL3 MMP25 MFNG ADSS1 NAV2 DUSP5 GBP1 SGCA CTSL PRSS35 RASSF1 FZD8 NTN1 DPP4 AEBP1 TREM1 NREP IL18BP BDKRB1 RPRML ERRFI1 CXCL9 PTPN6 INHBA ITGAX CD274 DPYD PSMC3IP CCNA2 SMIM11 CTSW GSDMC HOXA13 HS3ST3B1 IL13 SHCBP1 XIRP1 DEPDC1 CRABP2 COL6A3 EREG TOP2A KIF18B TNFRSF1B F2RL1
